Source: Rummagene, which extracts columns of genes from supplementary tables. Genes are given as human symbols even where the study used another organism, and not in the table's order.

Genes (89): AHCYL1, ARL4D, ATAD3B, BACH1, BCL2L11, BCL3, BRSK2, CASP9, CCL4, CCNL1, CCNT1, CDC37, CFAP91, CRABP2, CREB5, CST7, CTH, DOLK, DUSP10, DUSP16, DUSP8, EIF2AK3, EIF4A3, ETS1, FGFBP2, FILIP1L, FOSB, FOSL2, GFPT2, GLA, GMPR, GPR146, GTF2B, GZF1, HADH, HYPK, ILF3, INSIG1, IRF2, IRGQ, MAFF, MAPK8IP3, MATCAP2, MDFIC, METRNL, MIDN, MKKS, MLF1, MMP7, MYADM, NHSL2, NOD2, NR4A2, OSBPL1A, PDE4A, PLPP3, PPP1R15A, RARA, REL, RIN2, RNMT, RRP12, SAXO5, SH2B3, SIK1, SIRT1, SLC16A13, SLC25A33, SLC38A2, SOCS1, SPATA2L, SPHK1, SPRY2, SQSTM1, SRSF3, STAT4, TCEAL8, TMEM273, TNFAIP3, TOR4A, TPCN2, TPRG1, TREM1, TUBB2A, UPB1, YJEFN3, ZBTB1, ZC3H12A, ZNF501
Column: NIHMS1529080-supplement-5.xlsx-Sheet1-Supplementary_Table_4_ATF3_target_genes_in_DN2_B_cells_that_are_also_SLE_disease_DEG
Caption: target genes that were disease DEG with 87% being upregulated in SLE (Fig. 7f, **Supplementary Table 4**)

Genes (85): ABCA8, ACLY, ADAMTSL4, ADGRE1, ADRA1A, ATP9A, BACH2, BCAT1, C20orf173, CARD11, CCL17, CDH4, CLDN11, DOC2B, EPHA4, EPSTI1, FAM53A, FBLN2, FLT4, GABRB3, GRM7, GTF2E1, HERC2, HIKESHI, IFI44, IFITM1, IL1R2, IMPA2, IQCE, KATNIP, KLF4, LPAR1, LPP, LY6E, MCCC1, MCCC2, MRPL18, MX1, MYO10, NAALADL2, NCS1, NLGN4X, OR8S1, P3H2, PACSIN2, PCBP3, PCDHGA12, PLOD2, POR, PTGIS, PTH, PXDNL, QDPR, RHNO1, RPTOR, RTP5, SCML4, SFT2D1, SLC13A2, SLC6A7, SOX12, SPAG16, STAU2, SULT6B1, SVIL, TAF4, TAF8, TBC1D7, TBL1X, TEX29, TFDP1, TG, TIMM44, TJP2, TMEM181, TMEM266, TMPRSS12, TMTC1, TNRC6A, UBE2V2, USP18, WDR38, WDR88, YBX1, ZNF835
Column: NIHMS1529080-supplement-3.xlsx-identified_111_sites-Unnamed_3
Caption: and TAF8 genes and hypermethylated CpG surrounding SOX12, ARFGAP3, CCDC81, and MEG3 (Fig. 3c,d, **Supplementary Table 2**)

Genes (1794): ABCA1, ABCA4, ABCB11, ABCB4, ABCG1, ABHD17B, ABHD2, ABHD6, ABL1, ABR, ABTB2, ACKR1, ACKR3, ACKR4, ACOT11, ACOT12, ACOX3, ACOXL, ACSL1, ACSS1, ACTL9, ACTN4, ACTR3, ADA2, ADAMDEC1, ADAP1, ADAR, ADARB1, ADARB2, ADCY4, ADCY9, ADD3, ADGRE2, ADGRE5, ADGRG1, ADGRG3, ADGRL1, ADGRL4, ADIPOR2, ADISSP, ADO, ADRB2, ADRM1, ADTRP, AGK, AGPAT4, AGTPBP1, AHCTF1, AHDC1, AICDA, AKAP1, AKAP13, AKNA, AKT3, ALCAM, ALDH18A1, ALDH1A1, ALDH1B1, ALG2, ALG8, ALKAL2, ALKBH3, ALOX5AP, ALPK3, ALPP, AMD1, AMFR, AMMECR1, AMN, AMN1, AMPD3, AMZ2, ANAPC10, ANGPT4, ANGPTL1, ANK3, ANKDD1A, ANKDD1B, ANKRD28, ANKRD46, ANO6, ANPEP, ANXA1, ANXA4, ANXA6, AP1M1, AP1S3, APBB1IP, APH1B, APOBEC1, APOBEC3F, APOBEC3H, ARAP1, ARF6, ARFGAP3, ARFGEF1, ARFGEF2, ARHGAP12, ARHGAP24, ARHGAP25, ARHGAP26, ARHGAP32, ARHGAP42, ARHGEF10, ARHGEF3, ARID1B, ARID5B, ARIH1, ARK2C, ARL4A, ARL4C, ARL5A, ARL8B, ARMC2, ARMC6, ARMC9, ARMCX6, ARPC2, ARPC5L, ARSD, ARSG, ART3, ASAH1, ASF1A, ASF1B, ASL, ASPA, ATAD2B, ATF7IP, ATG10, ATG16L1, ATG16L2, ATG3, ATG4C, ATG7, ATOX1, ATP5PF, ATP6V1G3, ATP8A1, ATP8B1, ATXN1, ATXN7L1, AUTS2, AZI2, B3GALT2, B3GNT5, B3GNT7, B4GALNT4, B4GALT5, BAALC, BACH1, BAIAP2L1, BAIAP2L2, BANK1, BANP, BARD1, BARHL2, BATF, BAZ1A, BAZ2B, BBS12, BCAR1, BCAR3, BCAS2, BCAT1, BCKDHB, BCL11B, BCL2, BCL2L10, BCL2L14, BCL3, BCL6, BCL7A, BHLHE40, BICRAL, BIN1, BLK, BLVRB, BMAL1, BMP10, BMP3, BMP6, BMS1, BNIP3L, BOC, BORCS5, BRI3, BTBD9, BTG3, BTLA, BTN3A2, BUB3, C10orf105, C10orf71, C11orf58, C15orf62, C16orf54, C16orf82, C16orf86, C16orf96, C1orf105, C1orf159, C1orf174, C1orf21, C21orf91, CA8, CAAP1, CAB39L, CABIN1, CABLES1, CACNB2, CACNB4, CAMK2D, CAND1, CAP1, CAPN12, CAPN13, CAPN7, CARD11, CARD6, CARMIL3, CASP12, CASP6, CASP8, CAST, CBFA2T3, CBLB, CBR4, CBX4, CCDC102A, CCDC110, CCDC12, CCDC146, CCDC175, CCDC182, CCDC71L, CCDC80, CCDC81, CCDC88C, CCDC91, CCDC93, CCDC97, CCIN, CCL17, CCL18, CCL3, CCL3L1, CCM2, CCN4, CCNA1, CCND3, CCNE1, CCR6, CCSAP, CCSER2, CD164, CD200R1L, CD207, CD22, CD226, CD247, CD248, CD274, CD28, CD2BP2, CD300E, CD300LB, CD300LD, CD44, CD47, CD48, CD63, CD72, CD83, CD86, CDC40, CDC42BPB, CDC42EP3, CDC42SE1, CDHR3, CDK13, CDK14, CDK17, CDKAL1, CDKL4, CDKN2B, CEBPA, CEBPD, CELF2, CEMIP2, CEP162, CERS6, CFAP20DC, CFAP77, CHAC2, CHD6, CHD7, CHD9, CHMP4B, CHPT1, CHRNE, CHST11, CHST12, CHST15, CHST2, CHST3, CHST6, CHST7, CIBAR2, CIMAP2, CITED2, CLCN4, CLEC2D, CLEC3B, CLEC4A, CLEC4D, CLIC4, CLIC5, CLINT1, CLK3, CLN8, CLSTN1, CLTC, CMIP, CNKSR2, CNOT2, CNTNAP2, COG7, COMMD1, COMMD10, COMMD4, COMT, CORT, COTL1, CPAP, CPNE5, CPQ, CPSF2, CRACR2A, CRCP, CREB1, CREB5, CREBBP, CRIM1, CRIP3, CROCC, CRTAM, CRTAP, CSF2, CSGALNACT1, CSNK1G2, CSPG4, CST7, CT55, CTBP2, CTLA4, CTNNB1, CTNND1, CTR9, CTSC, CXCL13, CXCR2, CXCR4, CXXC4, CXXC5, CXorf38, CYB5D2, CYB5R4, CYBA, CYFIP1, CYFIP2, CYLD, CYP11B2, CYP27C1, CYP2B6, CYP8B1, CYRIA, CYTH1, CYTH4, CYTIP, DAB2, DAPL1, DAPP1, DARS1, DAZL, DCP2, DCPS, DCT, DDI2, DDX60, DEGS1, DENND1B, DENND3, DENND4C, DENND6A, DEPDC5, DGKD, DGKG, DGKZ, DGUOK, DHFR, DHRS2, DHRS7, DHRS9, DHX9, DIPK1A, DISP1, DLG2, DLG5, DMAC1, DMRTA1, DMTF1, DMXL1, DNAH1, DNAH10, DNAH7, DNAJA2, DNAJB12, DNAJC5B, DNASE1L3, DNMBP, DNTT, DOCK10, DOCK11, DOCK2, DOCK5, DOK1, DOK4, DOT1L, DPF1, DPP8, DPP9, DPYSL2, DRD3, DRD4, DST, DTL, DTNB, DTNBP1, DTX1, DUSP10, DUSP16, DUSP22, DUSP29, DUSP3, DUSP4, DUSP5, DYNC1I2, DYNC2I2, DYNLRB1, DYRK1A, EBF1, EDARADD, EDN1, EDN2, EDRF1, EEA1, EED, EEF1A1, EEIG2, EFCAB5, EFHD2, EFNA3, EFR3A, EGF, EGFR, EHBP1L1, EHD3, EHD4, EHF, EHMT1, EIF2AK2, EIF2AK3, EIF4H, ELMO1, EMID1, EMSY, EN2, ENDOU, ENPEP, ENPP5, ENSA, ENTHD1, EP400, EPB41L2, EPG5, EPHB3, EPHB4, EPS15L1, EQTN, ERBIN, ERICH1, ERN1, ESD, ESM1, ESR1, ETFBKMT, ETS1, EVA1C, EVL, EXOSC4, EXOSC7, EXTL3, F13A1, FAABTP, FAAP20, FAM107B, FAM117B, FAM120AOS, FAM133B, FAM167A, FAM168A, FAM185A, FAM193A, FAM209B, FAM20C, FAM3C, FAM76B, FAM81A, FAM8A1, FANCA, FANCC, FAP, FARP2, FASTKD4, FAT4, FBH1, FBLN2, FBRSL1, FBXL4, FBXO16, FBXO25, FBXO28, FBXO34, FBXO38, FBXW2, FBXW7, FCER1G, FCER2, FCGR2B, FCGR2C, FCGR3A, FCGR3B, FCHSD2, FCRL3, FDX1, FEM1C, FERMT2, FERMT3, FFAR1, FGD3, FGD4, FGF17, FGFBP2, FGFR1, FGFR1OP2, FGGY, FGL2, FGR, FHDC1, FHL1, FIBCD1, FIG4, FKTN, FLNB, FLOT1, FLT1, FLVCR2, FMNL2, FNBP1, FNDC3B, FOSB, FOXN2, FOXN3, FOXO1, FOXO3, FOXO6, FOXP1, FOXS1, FRAT2, FRMD4B, FRMPD2, FRMPD3, FSD2, FURIN, FXYD1, FXYD4, FYB1, FYN, GAB3, GABARAPL1, GAL3ST2, GALNT1, GALNT17, GALNT2, GALNT4, GALNT5, GALNTL6, GANC, GAP43, GARRE1, GAS7, GBE1, GBP4, GCH1, GCNT1, GDA, GDF15, GDI2, GFI1, GFOD1, GGA2, GGACT, GIMAP2, GINS3, GLCCI1, GLDC, GLI3, GLTPD2, GMDS, GMFB, GMPR, GNA12, GNA15, GNB5, GNG2, GNLY, GNS, GOLGA1, GOLGA3, GOLGA5, GOLGA6L2, GOLGA6L22, GOLGA7, GOLM1, GOLPH3, GOT2, GPAT3, GPATCH8, GPCPD1, GPD1L, GPD2, GPR137B, GPR146, GPR18, GPR183, GPR45, GPR52, GPX1, GRAMD2B, GRAMD4, GRAP2, GRB2, GREM2, GRHPR, GRIK4, GRIN2A, GRIP1, GRK2, GSE1, GTF2I, GTSF1L, GUCY1B1, GZMB, H3-5, H4C8, HAAO, HABP2, HAPSTR1, HASPIN, HAUS8, HAVCR1, HCK, HEG1, HELZ2, HEMK2, HERC2, HERPUD1, HEXB, HEXIM2, HGSNAT, HHAT, HHEX, HHIP, HINT3, HIVEP1, HMBOX1, HMGB1, HNRNPA3, HNRNPDL, HOXD8, HPF1, HRH4, HS3ST1, HS3ST3A1, HS3ST3B1, HS6ST1, HSCB, HSD17B12, HSPA4, HTR1F, HTRA4, HUS1B, HVCN1, IAH1, ICA1, ICA1L, ICAM2, ICOS, ICOSLG, IDO2, IER2, IER3, IFI16, IFNAR1, IFNGR1, IFNGR2, IFNK, IFT54, IGSF9B, IKZF1, IKZF2, IKZF3, IL10RA, IL12RB2, IL17C, IL19, IL20RA, IL21R, IL23R, IL2RB, IL4R, IL5, IL7, IMMP2L, IMPA2, INAFM2, INHBA, INPP4A, INPP5A, INPP5F, INSR, INTS9, IPO5, IQGAP2, IQGAP3, IQSEC1, IRAG1, IRAG2, IRAK3, IRF2, IRF4, IRF8, IRGC, IRX5, IRX6, ISM2, ITGA1, ITGA4, ITGAD, ITGAE, ITGAV, ITGAX, ITGB1, ITGB2, ITM2C, ITPR2, JADE1, JAG1, JAK1, JAK2, JARID2, JAZF1, JPH2, JUNB, KAT6B, KAZALD1, KBTBD8, KCNE5, KCNJ11, KCNK16, KCTD17, KCTD7, KDM2B, KDM4B, KDM4C, KHDRBS2, KHDRBS3, KIAA0513, KIF13A, KIF13B, KLF13, KLF3, KLF4, KLF6, KLHDC4, KLHL10, KLHL15, KLHL2, KLRD1, KPNA1, KRT74, KRTAP10-3, KRTAP10-4, KYNU, L3MBTL3, L3MBTL4, LAMTOR3, LANCL1, LAPTM5, LARGE1, LBR, LBX1, LCLAT1, LCOR, LCP2, LDLRAD4, LEPROT, LFNG, LGALS9C, LGMN, LGSN, LILRB4, LIMK1, LIMS1, LIPC, LITAF, LLGL2, LMO2, LMX1B, LPCAT1, LPP, LRFN5, LRIG1, LRP2BP, LRRC17, LRRC25, LRRC27, LRRC31, LRRC32, LRRC8C, LRRK1, LRRK2, LRRN3, LSM14A, LTA4H, LTBP2, LY6H, LY75, LY75-CD302, LY9, LYN, LYSMD4, LYVE1, LYZ, LYZL2, LZTFL1, MACF1, MAD1L1, MAF, MAG, MAGEF1, MAMLD1, MAN1A1, MANBA, MANBAL, MAP2, MAP2K1, MAP2K5, MAP3K1, MAP3K10, MAP3K20, MAP3K8, MAP3K9, MAP4K1, MAP4K3, MAP4K5, MAP6, MAP7, MAPK13, MAPK1IP1L, MAPKAP1, MAPRE2, MAPRE3, MARCHF4, MARK2, MAST4, MAT2B, MATN1, MBP, MCF2L2, MCTP2, MCU, MDGA1, ME3, MECOM, MED29, MEF2A, MEF2C, MEIS2, MEOX1, METRNL, METTL13, METTL22, METTL6, MEX3B, MFHAS1, MGAT4C, MGAT5, MGMT, MICAL1, MID1, MIDEAS, MIXL1, MKRN2, MMP13, MMP14, MMRN2, MN1, MNAT1, MOB1B, MOXD1, MPEG1, MPRIP, MPZL1, MR1, MRAP2, MRO, MRPL22, MRPS28, MS4A4A, MSANTD2, MSGN1, MSH6, MSL3, MSN, MTAP, MTARC2, MTDH, MTF1, MTM1, MTMR12, MTPAP, MTRR, MTSS1, MTURN, MTUS2, MUC4, MUSK, MXI1, MYB, MYBPC2, MYBPC3, MYH13, MYH15, MYL4, MYLIP, MYO1E, MYO1F, MYO9B, MYOM2, MYT1, N4BP1, N4BP2L2, NAA20, NAA40, NAB1, NACC2, NAMPT, NANOS3, NAPG, NARS2, NAV2, NBN, NBPF20, NCAPG2, NCOA2, NCOA3, NCOR2, NCS1, NDC80, NDRG4, NDUFA12, NDUFB9, NDUFC1, NDUFS5, NEB, NEDD9, NEK10, NEK11, NEK7, NEK9, NEMP2, NETO1, NEU4, NEURL1B, NEUROG3, NFATC1, NFATC3, NFE2L2, NFIL3, NFIX, NFKBIZ, NIBAN1, NIN, NINJ2, NIPBL, NISCH, NKG7, NLRP11, NLRP6, NMBR, NME4, NME8, NMT2, NMUR1, NNAT, NOD2, NOM1, NOMO3, NOPCHAP1, NOTCH2, NPIPB9, NPL, NPLOC4, NPTN, NPY, NR3C1, NR5A2, NRBF2, NRCAM, NRDC, NRIP1, NRN1, NRROS, NRXN2, NSL1, NSMAF, NSMCE2, NT5C2, NTN5, NTNG2, NUBPL, NUMB, NUP133, NUP160, NUS1, NUTM2B, OAS3, OAZ2, ODF1, OGDH, OGFRL1, OLIG3, OMA1, OR2A42, OR52W1, OR5B21, ORAI1, ORC3, OSBPL11, OSBPL7, OSTN, OTOGL, OTUD1, OTULIN, OXA1L, OXCT2, OXER1, OXNAD1, OXR1, P2RX4, P2RY6, PABPC4, PACC1, PACS2, PACSIN2, PADI2, PAG1, PALLD, PALM3, PAPOLB, PARP15, PARVB, PBX3, PCDH9, PCGF5, PCSK1, PCSK6, PDCD1, PDCD1LG2, PDCD6IP, PDCL3, PDE4A, PDE4B, PDE4D, PDE7A, PDHA1, PDIA3, PDP2, PDS5A, PEBP1, PERP, PEX13, PEX2, PGAM2, PGBD3, PGGT1B, PHB1, PHEX, PHF6, PHLDA1, PHYKPL, PI3, PIEZO1, PIGX, PIK3AP1, PIK3CB, PIK3CG, PIK3R1, PIK3R5, PIK3R6, PILRA, PINLYP, PIP, PIP4K2A, PIP4P2, PISD, PITRM1, PKD2L2, PKIB, PKIG, PLA2G12A, PLAC8, PLAT, PLCB2, PLCG2, PLCL1, PLCL2, PLEK, PLEKHA2, PLEKHA6, PLEKHD1, PLEKHM1, PLEKHO1, PLXNC1, PNMT, PNOC, PNP, POC5, POFUT2, POFUT4, POGZ, POLM, POLR1C, POLR2L, POMC, POU4F1, PPA2, PPARD, PPCDC, PPFIBP2, PPHLN1, PPIF, PPM1E, PPP1R12A, PPP1R3B, PPP1R3G, PPP2R2B, PPP2R5C, PPP3CC, PPP4R2, PRAG1, PRDM1, PRDM11, PRDM2, PRDM5, PREP, PRICKLE1, PRKAR1A, PRKCB, PRKCE, PRKCH, PRKX, PRM1, PRMT2IP, PROX2, PRPF40A, PRPSAP2, PRR14L, PRR5L, PRRT2, PRSS23, PRSS38, PRUNE2, PRXL2C, PSAP, PSMB1, PSMD4, PSTPIP1, PTEN, PTER, PTGDR, PTGER1, PTGER2, PTGER4, PTGIS, PTGR3, PTK2B, PTMA, PTP4A1, PTPN2, PTPRC, PTPRE, PTPRO, PTPRS, PWWP2B, PXDNL, PYHIN1, QKI, QPCT, QTGAL, QTMAN, R3HDM2, RAB11A, RAB12, RAB1A, RAB21, RAB25, RAB2A, RAB9A, RABAC1, RABGAP1L, RABGEF1, RAC1, RAC2, RAD18, RAD51B, RAG2, RAI14, RALGPS1, RAMP1, RANBP3, RAP1GAP2, RAPGEF1, RAPGEF6, RAPH1, RARB, RASA3, RASAL1, RASGEF1A, RASGEF1B, RASGRP1, RASGRP3, RASSF1, RASSF4, RASSF5, RBBP7, RBBP8, RBM33, RBM38, RBM44, RBM5, RBMX, RBSN, RCAN2, RCBTB2, RCSD1, RCVRN, RECK, REDIC1, REEP3, REL, RELL1, REPS1, REPS2, RERE, RESF1, RFTN1, RGMA, RGS1, RGS2, RGS3, RGSL1, RHOA, RHOB, RIC1, RIMS2, RIN2, RIN3, RIPK2, RIPOR2, RLIG1, RMI2, RNASEL, RNASET2, RNF112, RNF122, RNF125, RNF135, RNF144A, RNF19A, RNF44, ROR2, RPGR, RPS15A, RPS23, RPS6KA3, RPS6KA5, RPS9, RRBP1, RREB1, RRM1, RRP1B, RSPH14, RSPH3, RTKN2, RTL3, RTL5, RTN4, RTN4R, RTP5, RUMY2, RUMY3, RUNX1, RYK, S100A6, S100B, S100PBP, S1PR5, SACK1D, SACS, SAG, SALL3, SAMD3, SAMD4A, SAMD4B, SAMSN1, SAMTOR, SART3, SASH3, SAXO6, SBK1, SBSPON, SC5D, SCAF11, SCAND1, SCAP, SCARB1, SCD5, SCG5, SCIMP, SCLY, SCML4, SDC3, SDCCAG8, SDE2, SEC11A, SEC14L1, SEC61B, SEH1L, SEMA4B, SEMA4D, SEPHS2, SEPTIN7, SEPTIN9, SERBP1, SERP2, SERPINE1, SERPINH1, SERTAD2, SETBP1, SETD3, SETD7, SETDB2, SFT2D2, SFTPD, SGK1, SGPP1, SGSM1, SH2B3, SH2D4B, SH3BP5, SH3BP5L, SH3KBP1, SH3RF1, SH3TC1, SHMT2, SIAH1, SIDT1, SIGLEC5, SIPA1L1, SIPA1L2, SIPA1L3, SIRPA, SIT1, SIX3, SKAP1, SKOR1, SLA, SLAMF1, SLAMF6, SLAMF7, SLC10A2, SLC11A1, SLC12A6, SLC14A2, SLC15A4, SLC1A7, SLC20A1, SLC23A2, SLC25A24, SLC25A26, SLC25A29, SLC25A42, SLC25A47, SLC28A1, SLC2A13, SLC35D4, SLC38A1, SLC38A4, SLC39A10, SLC43A2, SLC44A1, SLC45A1, SLC47A1, SLC4A1, SLC4A4, SLC5A10, SLC5A3, SLC60A1, SLC71A1, SLC7A10, SLC9A9, SLC9D1, SLCO4C1, SLF1, SLFN13, SLITRK5, SLX4IP, SMAD2, SMAD3, SMAD7, SMARCA2, SMG6, SMIM29, SMIM45, SMLR1, SMNDC1, SMOC2, SMU1, SNN, SNRNP40, SNRPB, SNTG1, SNX30, SNX4, SNX5, SNX9, SOCS1, SOCS2, SORCS1, SORL1, SOWAHD, SOX5, SP140, SP3, SP4, SPACA9, SPAG6, SPATA13, SPATA31A3, SPCS3, SPI1, SPMIP3, SPMIP7, SPON2, SPP2, SPPL3, SPRY1, SPRY2, SPRY4, SPTSSB, SRARP, SRBD1, SREK1, SRGAP1, SRGAP2, SRGAP2B, SRGN, SRI, SRM, SRPK2, SRPX2, SRSF5, SS18L1, SSBP3, SSH1, SSPN, SSR3, SSTR2, ST14, ST3GAL1, ST3GAL4, ST6GAL1, ST8SIA4, ST8SIA6, STAC2, STAG2, STARD13, STARD3NL, STARD9, STAT1, STAT3, STAT4, STBD1, STH, STIM2, STK10, STK24, STK38, STK39, STK40, STPG4, STS, STX11, SUCNR1, SUGCT, SUMO3, SUOX, SUSD1, SUSD5, SWAP70, SYF2, SYNE1, SYNJ2, SYT1, SYT16, SYTL3, TAAR1, TAB2, TAFA2, TAFA3, TAGAP, TAMALIN, TANC2, TANGO6, TARBP1, TARS1, TAS2R39, TASOR, TBC1D1, TBC1D14, TBC1D5, TBC1D9B, TBCA, TBKBP1, TBL2, TBX15, TBX21, TBXT, TCF12, TCF20, TCF25, TCF3, TCF4, TCF7L2, TCFL5, TCHH, TCHP, TCTN1, TENT2, TENT5A, TENT5C, TET2, TET3, TGFBR1, TGFBR2, TGFBRAP1, TGM2, THADA, THEMIS2, TIAL1, TIGD1, TIMD4, TINAG, TIPE3, TLE3, TLR10, TMC6, TMCC3, TMED10, TMED7, TMEM106B, TMEM123, TMEM131, TMEM14C, TMEM161B, TMEM170B, TMEM178A, TMEM178B, TMEM181, TMEM182, TMEM209, TMEM217, TMEM242, TMEM247, TMEM44, TMEM52B, TMEM72, TMSB4X, TMT1A, TNFAIP8, TNFRSF11A, TNFRSF1A, TNFRSF4, TNFSF11, TNIK, TNIP1, TNIP2, TNK2, TNR, TNRC18, TNRC6B, TNS3, TOMM5, TOX, TOX2, TP53I11, TP63, TPCN1, TPD52, TPK1, TPM4, TPPP3, TRA2B, TRABD2A, TRAF1, TRAK1, TRAK2, TRAM2, TRAPPC9, TREH, TREM1, TREML2, TRERF1, TRIB1, TRIM2, TRIM36, TRIM37, TRIM8, TRIO, TRMO, TRMU, TRNP1, TRPM6, TSC2, TSHZ3, TSLIG3B, TSPAN17, TSPAN3, TSPYL5, TTC28, TTC36, TTC38, TTC39C, TTI2, TTLL1, TTPAL, TUBB6, TWSG1, TXK, TXLNB, TXNDC5, UAP1, UBAC2, UBAP1, UBASH3B, UBE2E1, UBE2E2, UBE2K, UBE2V1, UBIAD1, UBP1, UBXN2B, UCP3, UGCG, UHRF2, UMODL1, UNC13A, UNC5B, UPF2, UPF3B, UPK2, UPP1, UQCRHL, URI1, USO1, USP24, USP6NL, UST, UTRN, UTS2, UVRAG, UXS1, VAMP2, VAV3, VDR, VEZF1, VIL1, VIPR2, VPS4B, VPS53, VRK2, VSIR, VTI1B, VWA5B1, VXN, WASF1, WDFY2, WDR26, WDR38, WDR49, WDR59, WDR5B, WDR89, WDR93, WDSUB1, WEE1, WFIKKN2, WFS1, WIPI2, WNT11, WNT16, WRNIP1, XBP1, XIRP1, XPNPEP1, XPO1, XPO5, XRCC5, XYLT1, YPEL1, YPEL5, YWHAG, ZAN, ZAP70, ZBED2, ZBP1, ZBTB16, ZBTB2, ZBTB20, ZBTB3, ZBTB43, ZBTB7A, ZC2HC1B, ZC3H12C, ZCCHC2, ZCCHC7, ZDHHC21, ZDHHC3, ZDHHC4, ZFAND3, ZFAND5, ZFAT, ZFP36, ZFP36L2, ZFPM1, ZG16, ZKSCAN3, ZMIZ1, ZNF148, ZNF217, ZNF318, ZNF365, ZNF367, ZNF385A, ZNF395, ZNF417, ZNF438, ZNF445, ZNF500, ZNF541, ZNF594, ZNF608, ZNF621, ZNF648, ZNF658, ZNF683, ZNF704, ZNF750, ZNF808, ZNF831, ZXDA
Column: NIHMS1529080-supplement-4.xlsx-Sheet1-Unnamed_1
Caption: subjects with both HC and SLE displaying uniquely accessible gene promoters or regulatory regions (**Supplementary Table 3**)

Paper: PMC6642679
